Gene lists read by software from the paper's tables and supplementary files (Rummagene). Names were converted to human gene symbols, whatever the organism studied; row order is not kept.

Genes (219): ABRAXAS1, ABRAXAS2, AIP, ALK, APC, APEX1, ATM, ATMIN, ATR, ATRIP, AURKA, AXIN1, BABAM1, BABAM2, BAP1, BARD1, BLM, BMPR1A, BRAP, BRCA1, BRCA2, BRCC3, BRIP1, BUB1B, CASP8, CCND1, CDC73, CDH1, CDK4, CDKN1B, CDKN1C, CDKN2A, CEBPA, CEP57, CHEK1, CHEK2, CLSPN, CSNK1D, CSNK1E, CWF19L2, CYLD, DCLRE1C, DDB2, DHFR, DICER1, DMC1, DNAJC21, DPYD, EGFR, EMSY, EPCAM, EPHX1, ERCC1, ERCC2, ERCC3, ERCC4, ERCC5, ERCC6, ESR1, ESR2, EXO1, EXT1, EXT2, EYA2, EZH2, FAAP24, FAN1, FANCA, FANCB, FANCC, FANCD2, FANCE, FANCF, FANCG, FANCI, FANCL, FANCM, FBXW7, FH, FLCN, GADD45A, GATA2, GPC3, GRB7, HELQ, HNF1A, HOXB13, HRAS, HUS1, KAT5, KCNJ5, KIT, LIG1, LIG3, LIG4, LMO1, LRIG1, MAX, MCPH1, MDC1, MDM2, MDM4, MEN1, MET, MGMT, MLH1, MLH3, MMP8, MPL, MRE11, MSH2, MSH3, MSH5, MSH6, MSR1, MUS81, MUTYH, NAT1, NBN, NCAM1, NELFB, NF1, NF2, NFKBIZ, NHEJ1, NSD1, OGG1, PALB2, PARP1, PCNA, PHB1, PHOX2B, PIK3CG, PLA2G2A, PMS1, POLB, POLD1, POLE, PPM1D, PREX2, PRF1, PRKAR1A, PRKDC, PTCH1, PTEN, PTTG2, RAD1, RAD17, RAD18, RAD23B, RAD50, RAD51, RAD51AP1, RAD51B, RAD51C, RAD51D, RAD52, RAD54B, RAD54L, RAD9A, RB1, RBBP8, RECQL, RECQL4, RECQL5, RET, RFC1, RFC2, RFC4, RHBDF2, RNF146, RNF168, RNF8, RPA1, RUNX1, SDHAF2, SDHB, SETBP1, SETX, SHPRH, SLX4, SMAD4, SMARCA4, SMARCB1, SMARCE1, STK11, SUFU, TCL1A, TELO2, TERF2, TERT, TLR2, TLR4, TMEM127, TOPBP1, TP53, TP53BP1, TSC1, TSC2, TSHR, UBE2A, UBE2B, UBE2I, UBE2V2, UBE4B, UIMC1, VHL, WRN, WT1, XPA, XPC, XRCC1, XRCC2, XRCC3, XRCC4, XRCC5, XRCC6, ZNF350, ZNF365
Column: cmar-11-599.nxml--Abbreviation
Caption: A targeted NGS analysis covering 219 PDAC and other cancer susceptibility genes (**Table 3**)  List of genes analyzed by targeted next-generation sequencingAIPALKAPCAPEX1ATMATMINATRATRIPAURKAAXIN1BABAM1BAP1BARD1BLMBMPR1ABRAPBRCA1BRCA2BRCC3BREBRIP1BUB1BC11orf30C19orf40CASP8CCND1CDC73CDH1CDK4CDKN1BCDKN1CCDKN2ACEBPACEP57CLSPNCSNK1DCSNK1ECWF19L2CYLDDCLRE1CDDB2DHFRDICER1DMC1DNAJC21DPYDEGFREPCAMEPHX1ERCC1ERCC2ERCC3ERCC4ERCC5ERCC6ESR1ESR2EXO1EXT1EXT2EYA2EZH2FAM175AFAM175BFAN1FANCAFANCBFANCCFANCD2FANCEFANCFFANCGFANCIFANCLFANCMFBXW7FHFLCNGADD45AGATA2GPC3GRB7HELQHNF1AHOXB13HRASHUS1CHEK1CHEK2KAT5KCNJ5KITLIG1LIG3LIG4LMO1LRIG1MAXMCPH1MDC1MDM2MDM4MEN1METMGMTMLH1MLH3MMP8MPLMRE11AMSH2MSH3MSH5MSH6MSR1MUS81MUTYHNAT1NBNNCAM1NELFBNF1NF2NFKBIZNHEJ1NSD1OGG1PALB2PARP1PCNAPHBPHOX2BPIK3CGPLA2G2APMS1POLBPOLD1POLEPPM1DPREX2PRF1PRKAR1APRKDCPTENPTCH1PTTG2RAD1RAD17RAD18RAD23BRAD50RAD51RAD51AP1RAD51BRAD51CRAD51DRAD52RAD54BRAD54LRAD9ARB1RBBP8RECQLRECQL4RECQL5RETRFC1RFC2RFC4RHBDF2RNF146RNF168RNF8RPA1RUNX1SDHAF2SDHBSETBP1SETXSHPRHSLX4SMAD4SMARCA4SMARCB1SMARCE1STK11SUFUTCL1ATELO2TERF2TERTTLR2TLR4TMEM127TOPBP1TP53TP53BP1TSC1TSC2TSHRUBE2AUBE2BUBE2IUBE2V2UBE4BUIMC1VHLWRNWT1XPAXPCXRCC1XRCC2XRCC3XRCC4XRCC5XRCC6ZNF350ZNF365

Paper: PMC6331079
